Paper: PMC10620278
Source: Rummagene, which extracts columns of genes from supplementary tables. Genes are given as human symbols even where the study used another organism, and not in the table's order.

Column: 432_2023_5312_MOESM8_ESM.xlsx-Table_S1_163_DEGs_from_the_inte-Unnamed_0
Caption: Table S1 163 DEGs from the intersection of E-MTAB-6134 and TCGA (XLSX 19 KB)
Genes (159): ACE AGR2 AGR3 ALB ANK1 ANK2 APOB APOE ARL6IP1 ASPH ATP1A3 BACE1 BDNF BRSK2 C1R CACNA1C CACNA1S CALHM1 CASP9 CAV1 CD4 CD74 CDK1 CDK5RAP3 CDKN3 CHRNE CLCN1 COL7A1 COMP CP CREB3L3 CRHR1 CRHR2 CTSB CTSD CYB5A CYBA CYBB CYP1B1 CYP2E1 CYP3A4 DBH DMD DMPK DNAH8 DNAJB9 EGF EIF2AK3 EPO ERAP2 ERN1 ERN2 ERP27 F2 F9 FICD FN1 GAPDH GJA1 GJB2 GPX1 GRAMD1B HERPUD1 HIF1A HMOX1 HSD11B1 HTR2A ICAM1 IFNG IL1A IL1B IL6 INSR JPH2 JPH3 JSRP1 KCNJ2 KCNJ5 KDELR3 LDLR LMNA MAPK3 MICB MMP2 MR1 MSRB3 MTTP MUC1 MX1 MYH7 MYOC NLRP1 NLRP3 NOS1 NOS2 NOTCH3 NOX4 NQO1 NUPR1 OSBPL3 OXTR P4HB PCSK6 PDIA2 PIK3CG PLN PML POMC PPARG PRDX1 PRDX4 PRL PROC PTGIS PTGS1 PTGS2 RAC1 RCN1 RNF183 RNF186 RSAD2 RTN1 RTN2 RYR2 SCAMP5 SCARA3 SCD SCN5A SEC23A SEL1L SERPINA1 SERPINH1 SGK1 SHH SLC2A1 SLC39A14 SLC8A1 SNCA SYVN1 TAP1 TAP2 TECRL TG TGFB1 TGM2 THBS1 TLR4 TNF TRDN TRPA1 TRPM2 TSPO TXN UBA5 UGT1A1 UMOD UNC93B1 XBP1 XDH
